Paper: PMC6580771
Gene lists read by software from the paper's tables and supplementary files (Rummagene). Names were converted to human gene symbols, whatever the organism studied; row order is not kept.

Column: gutjnl-2017-315494supp003.xls-Table_S1_-_Gene_signatures-Symbol
Genes (125): ACSL4 ADAM9 ADAMTS1 ADGRE2 ADGRL2 AKAP12 APOBEC3A AQP9 BCAT1 BCL2A1 BCL6 C5AR1 CCL4 CD14 CD69 CD86 CDH6 CEMIP CLEC4A COL12A1 CREB5 CSF2RB CSF3R CTSS CXCL5 CXCL6 CXCR2 DSE EDNRB EGR1 EVI2A FCER1G FCGR2A FCGR2B FCGR3A FCN1 FGF7 FGR FOS FPR1 FPR2 G0S2 GK GK3 GLIS3 HCAR3 IGFBP5 IGSF6 IL11 IL13RA2 IL1B IL6 IL7R INHBA ITGB3 ITGB6 KCNJ15 KLHL5 LCN2 LCP2 LILRA1 LILRA5 LILRB1 LILRB2 LTF LY96 MASP1 MCTP1 MEGF11 MME MMP10 MMP3 MNDA MT-ND6 NAMPT NCF2 NFKBIZ NIBAN1 NNMT NR3C1 OLFM4 OSM OSMR PAPPA PDE4B PI15 PROK2 PRR16 PTGES PTGS2 PTPRC PTX3 RARRES1 RBMS1 RGS18 RGS5 S100A12 S100A8 S100A9 SAMSN1 SELE SERPINA3 SERPINE1 SLC2A3 SLPI SNX10 SOCS3 SOD2 SPART SRGN STC1 TAGAP TFPI TFPI2 TLR1 TLR2 TMEM158 TMEM252 TNC TNFAIP6 TNFRSF11B TREM1 VCAN WNT5A ZEB2

Column: gutjnl-2017-315494supp003.xls-Table_S3_-_Signature_Cell_type-SYMBOL
Genes (108): ACSL4 ADAMTS1 ADGRE2 ADGRL2 AKAP12 AQP9 BCAT1 BCL2A1 BCL6 C5AR1 CCL4 CD14 CD69 CD86 CDH6 CEMIP CLEC4A CSF2RB CSF3R CTSS CXCL5 CXCL6 CXCR2 DSE EDNRB EGR1 EVI2A FCER1G FCGR2A FCGR2B FCN1 FGF7 FGR FOS FPR1 FPR2 G0S2 GK GK3 HCAR3 IGFBP5 IGSF6 IL11 IL13RA2 IL1B IL6 IL7R INHBA ITGB3 KCNJ15 KLHL5 LCN2 LCP2 LILRA1 LILRA5 LILRB1 LILRB2 LTF LY96 MASP1 MCTP1 MME MMP10 MMP3 MNDA NAMPT NCF2 NIBAN1 NNMT NR3C1 OSM OSMR PAPPA PDE4B PI15 PRR16 PTGES PTGS2 PTPRC PTX3 RARRES1 RBMS1 RGS5 S100A12 S100A8 S100A9 SAMSN1 SELE SERPINA3 SERPINE1 SLC2A3 SNX10 SOCS3 SPART SRGN STC1 TFPI TFPI2 TLR1 TLR2 TMEM158 TNC TNFAIP6 TNFRSF11B TREM1 VCAN WNT5A ZEB2

Column: gutjnl-2017-315494supp003.xls-Table_S4_-_Deconvolution_basis-SYMBOL
Genes (256): A2M ABCB1 ADGRG1 ADIRF AFF3 AK5 ALOX15 ARHGEF3 ARRB1 ASB2 ATP9A BANK1 BCL11A BTNL8 C1QA C1QB C1QC C1orf21 C3 CALHM2 CAMK1 CAMK4 CAV1 CCDC102B CCL13 CCL24 CCN2 CD163 CD1A CD1B CD1E CD209 CD22 CD248 CD28 CD320 CD33 CD3G CD40LG CD72 CD86 CD8A CD8B CDC25A CDC6 CDK6 CDR2L CFB CLCN5 CLEC10A CLEC5A CLIC2 CLNK CMSS1 CMTM2 CNFN CSF3 CSF3R CTLA4 CTPS1 CX3CR1 CXCL1 CXCL13 CXCL3 CXCL5 CXCR1 CXCR2 CXCR3 CXCR6 CYBRD1 DACT1 DEPP1 DLG5 DNAJB1 DSCC1 DTYMK DZIP3 ELL3 EMC8 EPHA4 EPHB2 EPPK1 ERICH3 EXOSC3 F13A1 FAIM2 FASLG FBXL16 FCGR3B FCN1 FCRL1 FCRLA FGFBP2 FKBP11 FN1 FOXP3 FRMD3 FSCN1 FSTL1 FUCA1 GAS1 GASK1B GBP3 GCAT GLIS3 GLT1D1 GNAL GNG8 GPR157 GPX3 GRAP2 GSPT1 HAPLN3 HAS1 HELLS HESX1 HIC1 HKDC1 HSPE1 HTR2B HTRA1 IFI27 IKZF1 IL17A IL17F IL1A IL22 IL24 IL3 IL36G IL6 IL6ST IL9 INHBA ISYNA1 ITGB3 ITM2C ITPKB KLHL23 KLRB1 KLRF1 KRT23 LCK LDLRAP1 LIF LMF1 LRRN3 LTA LTA4H MACROD2 MANEA MANSC1 MAP3K13 MARCHF3 MERTK MET MME MMP1 MOB3C MS4A1 MZB1 NAP1L4 NCOR2 NDFIP2 NEXN NIBAN3 NMUR1 NOG NPW NR4A2 ODF2L OSBPL5 P2RY13 PAQR8 PDCD1LG2 PDGFRL PEG10 PHLDB2 PID1 PLAAT4 PLEKHA1 POLR3G PON2 PPIC PPM1L PPP1R14A PRKAR2B PROK2 PRR16 PRR5L PRSS23 PSAT1 PTGS2 PTPN4 QPRT QRSL1 RAD54L RGS18 RTL5 RTP4 S100P S1PR5 SAMD9 SAMD9L SBK1 SCN3A SEMA6B SEPTIN1 SEPTIN8 SERPINB2 SERPINB7 SESN3 SETBP1 SH2D1A SHC4 SIGLEC1 SIRPG SIT1 SLC30A4 SLC36A1 SLC47A1 SNX22 SOX5 SOX8 SP100 SPTBN1 STAB1 SUCNR1 TBC1D13 TCEA3 TCL1A TENT5A TFPI2 TGFBI TGFBR3 TMEM201 TMEM52B TNFRSF10C TNFRSF17 TNIP3 TPGS1 TRIM5 TSHZ2 TSPAN18 TTYH2 UBE2T UHRF1 VMO1 VNN2 VPREB3 VSIG4 YME1L1 ZBED2 ZBTB8A ZCCHC2 ZFP36L2

Column: gutjnl-2017-315494supp003.xls-Table_S9_-_DEG_Adjusted-Symbol
Genes (149): ACBD3 ADAMTS12 ADGRF5 AIM2 ALOX12 ANPEP AP2B1 APMAP ARAF ARTN ATPAF2 B3GALT1 BAG2 BCAT1 BCL7B BIK BORCS8 BSPRY C6orf47 C9orf85 CALHM2 CCDC88A CCL7 CCNF CCR2 CD93 CDC42BPG CDKL1 CHST15 CHSY1 CKAP2L CLEC4F CNIH3 COG2 CPEB1 CPXM2 CRIP2 CTHRC1 DCAF4L1 DDX25 DESI2 DIABLO DMD DNAH9 DNAJB4 DRAM1 EPHB2 ERCC6 EVI2B FAM204A FARSA FCN1 FECH FMNL3 GFPT2 GIMAP8 GLA GLIPR1 GPC1 HAVCR2 HCN2 HEATR4 HIVEP1 HMG20A HOMER1 HOOK2 HOXD13 HSD17B14 IKBIP IL13RA2 IL19 IL4I1 IL7R JOSD2 KCNJ8 KCNK6 KCNQ1 KIF4A KLHDC7A KNG1 LANCL2 LDLRAD3 LLGL2 LRRC57 LRRC8C MACROD1 MAP10 MAP2K6 MATK MDGA2 MEX3D MLKL MLLT3 MORC4 MTF1 MYO6 NRXN2 OLFML2B PIK3CB PIMREG PLK4 PRSS22 PRXL2C PSG6 PSG7 RAB15 RBFA RBM15B RIMBP2 RIPK1 RNF13 RNLS RSPH6A S1PR1 SARS2 SCMH1 SEPTIN11 SERPINH1 SKA2 SLC16A6 SLC1A3 SLC38A2 SLC68A1 SNIP1 SOX12 SOX17 SSC5D STAT2 STC1 TDRD3 TM6SF1 TMEM177 TMEM95 TNFAIP6 TPCN1 TPP1 TRIO TSPYL2 TUBA4B UBAP1L VTI1A WDR70 WNK2 WNT5A ZFR ZNF33B ZNF367 ZNF440 ZSWIM5

Column: gutjnl-2017-315494supp003.xls-Table_S10_-_IPA_Regulators-Upstream_Regulator
Genes (68): ABCB7 ACSL5 ATXN7 BDNF CASP2 CCND1 CDK4 DKK1 DMTF1 DNAAF6 DPAGT1 DPPA3 DRD1 DRP2 DTNB EFNB1 FMN1 FOXO6 GDF1 GLI3 GMNN GRM3 GUSB H1-10 HMGN1 HNRNPH1 HOMER2 HOXA9 HOXC9 HOXD9 IL15 IL4 ITIH2 JAK1 JUN KDM6A KLK3 MAP3K14 MKNK1 NLRX1 NR3C1 NUPR1 OTUD7B PAXIP1 PDYN PIK3CA PITX2 PPRC1 PTGER4 RABL6 RASGRP4 RBM5 REL SOX1 SOX3 SPINT1 SULT1E1 TCF12 TCF3 TFEB TNF TNR TREM1 TYR VAX2 WNT7A XRCC6 ZBTB16

Column: gutjnl-2017-315494supp003.xls-Table_S13_-_Axis-DEG_statistics-Unnamed_1
Genes (7): CCL7 CCR2 OSM TNF TNFRSF1A TNFRSF1B TREM1
